Paper: PMC12117141
Source: Rummagene, which extracts columns of genes from supplementary tables. Genes are given as human symbols even where the study used another organism, and not in the table's order.

Column: 41467_2025_59227_MOESM1_ESM.pdf-2-HGNC; 41467_2025_59227_MOESM1_ESM.pdf-3-HGNC
Genes (6): CYP1B1 HK3 MCEMP1 RETN S100A12 S100A8

Column: 41467_2025_59227_MOESM1_ESM.pdf-5-Gene
Genes (8): CHTOP CYP1B1 HK3 MCEMP1 PTP4A2 RETN S100A12 S100A8
